Paper: PMC11890482
Source: Rummagene, which extracts columns of genes from supplementary tables. Genes are given as human symbols even where the study used another organism, and not in the table's order.

Column: 262_2025_Article_3981.nxml-Table_1-N_194
Genes (5): SIGIRR, CD69, PRMT5, NCAM1, TIGIT
